Paper: PMC3294002
Source: Rummagene, which extracts columns of genes from supplementary tables. Genes are given as human symbols even where the study used another organism, and not in the table's order.

Column: v1.xml-Table_4-Unnamed_0
Genes (14): BAG1, BRCA1, CDC6, CDK2AP1, ERBB3, ESD, FUT3, IL11, LCK, RND3, SH3BGR, TBP, WNT3A, YAP1
